Paper: PMC12924553
Source: Rummagene, which extracts columns of genes from supplementary tables. Genes are given as human symbols even where the study used another organism, and not in the table's order.

Column: 13059_2025_3898_MOESM4_ESM.xls-supplementary_file_3_sex_diffe-Gene
Genes (370): ABCA9, ABCC3, ABCC6, ABHD4, ACAP1, ACOX2, ACSM1, ACSM3, ACSM5, ADA2, ADAD2, ADAMTS7, ADAMTS9, ADGRD1, ADORA1, ADRB2, ADTRP, AFAP1L1, AGTR1, AGXT, AKR1C2, ALDH7A1, ANGPTL5, ANKRD29, ANO1, ANO2, ANO3, AP3S2, APOC1, APOL2, APTX, AQP7, ARHGAP12, ARHGEF15, ARMC9, ASB1, ASB15, ATAD3C, ATF3, ATP13A4, ATP2A3, ATP6V1B1, ATP8B4, B2M, B3GAT1, BAG1, BARX2, BCL7A, BCO2, BDH1, BICDL2, BIRC3, BLACAT1, BLK, BRSK1, C12orf75, C1QTNF7, C2CD3, C3, CAMKK2, CCBE1, CCDC102B, CCDC14, CCDC8, CCDC81, CCDC9B, CCNJL, CD14, CD163, CD6, CD81, CD82, CDH5, CDHR1, CDK18, CDK5RAP2, CDT1, CENPM, CENPP, CFAP91, CFAP92, CIDEC, CLEC2L, CLIP4, CMPK2, CMTM7, CNKSR1, CNTNAP3B, CNTNAP4, COL16A1, COLGALT2, COMP, CPED1, CRYGN, CX3CL1, CYB5R2, CYP19A1, CYP2J2, CYP4F8, CYP4Z1, CYSRT1, DCHS2, DDR1, DEF6, DENND2B, DENND3, DHRS2, DHRS4L2, DLG1, DLK2, DNAJC18, DPY19L2, DPYS, DRC9, DRD2, DTNB, DUOX1, E2F5, EBNA1BP2, ELAPOR1, ELN, ELP1, EPB42, EPCAM, EPHB1, EPS8L1, ERBB3, ERCC1, ERICH3, EVL, FABP4, FABP5, FADS3, FAM222A, FANK1, FASN, FASTK, FBXW7, FCHO1, FCRL5, FGD5, FGF12, FGFBP1, FGGY, FHIP1A, FMO3, FOCAD, FTO, FUT1, FUT3, FXYD3, FYB2, GASK1B, GIMAP4, GLDC, GLDN, GLT8D2, GLYATL1, GMPR, GSDMC, GSTM2, H4C9, HADH, HBEGF, HECTD2, HHATL, HMCN2, HPS5, HSPG2, HTATIP2, IDO1, IFI44L, IGFBP3, IGSF10, IL17B, IL31RA, INTS6, ITGA4, KALRN, KCNE1, KCNN4, KIF17, KLK11, KLRD1, KRT15, KRT40, KRT7, LARGE2, LDAF1, LEMD1, LGALS12, LHFPL2, LIMCH1, LIMS2, LINGO3, LIPE, LLGL2, LMAN1L, LMO3, LMO7, LRP4, LSP1, LTBP3, MAN1B1, MAP1LC3B2, MAP3K9, MAP4K1, MCTP2, MDGA1, MEI1, MFSD2A, MIPEP, MROH7, MRPL33, MS4A7, MSLN, MUC15, MYADML2, MYEOV, MYH11, MYH14, MYLK, MYOM3, N4BP1, NAV2, NDRG1, NDRG2, NEBL, NGEF, NKAIN3, NLRP2, NOS3, NOSTRIN, NR4A1, NRTN, NSD2, OGFRL1, P2RX5, PADI2, PAM16, PAPPA2, PAX8, PCBP3, PCSK6, PDCD4, PDE1B, PDE1C, PDE2A, PDE7A, PDE8B, PDIA2, PECAM1, PEPD, PGA4, PHACTR3, PHYHD1, PINLYP, PLA2G10, PLA2G2A, PLA2G5, PLA2G6, PLAGL1, PLEKHG4B, PLEKHH1, PLEKHM1, PLEKHS1, PLOD1, PLPP2, PLXDC1, PLXNB1, PMM2, PODN, POLR2F, POU5F1, PPDPFL, PPP1R13L, PRCP, PREPL, PREX1, PRMT1, PROM2, PRR29, PSMB9, PTPN5, PZP, RAB40B, RAET1E, RAPGEF3, RASA4, RASAL1, RBM38, RFLNA, RHEX, RHOH, RIC3, RNF183, RPA1, SACK1A, SBSPON, SCIN, SCNN1A, SCPEP1, SCRN3, SEC14L1, SERPINF1, SH2D3A, SH2D3C, SHANK2, SLC11A1, SLC12A8, SLC14A2, SLC16A9, SLC1A7, SLC2A14, SLC2A3, SLC2A9, SLC44A2, SLC5A1, SLC5A9, SLC6A1, SLCO1A2, SLFN13, SNORC, SNX10, SPECC1, SPEG, SPTBN1, ST8SIA1, STARD9, STEAP2, STK40, STRA6, SYNE3, SYT12, TACSTD2, TBX19, TES, TGM2, TGM5, TJP3, TLR2, TMC6, TMEM125, TMEM156, TMEM176B, TMEM237, TMEM98, TMPRSS3, TNFAIP2, TOP6BL, TP53, TRABD2A, TRAF2, TRIM29, TRPV3, TSPAN15, TSSK3, TTC39C, UAP1, UGT2B7, UNC13C, VIM, VWCE, VWF, WEE1, WFDC2, WLS, WNK2, ZNF334, ZSCAN4

Column: 13059_2025_3898_MOESM7_ESM.xls-supplementary_file_6_TE_derive-Symbol
Genes (1423): A4GALT, AAAS, AADAT, AAMDC, AASDHPPT, ABCA5, ABCA7, ABCB4, ABCB9, ABCC10, ABCG1, ACAP1, ACAT2, ACE2, ACKR2, ACOT1, ACOT9, ACSBG1, ACSBG2, ACSL1, ACSM3, ACSS1, ACTL7B, ACTL8, ACTR3C, ACTR6, ACYP2, ADA2, ADAM21, ADAP2, ADAT2, ADCY6, ADGRB2, ADGRV1, ADI1, ADNP, ADORA1, ADRB2, AEBP2, AGL, AGTR1, AGXT, AHRR, AIFM1, AK5, AKAP14, AKNA, AKR1B10, AKR1B15, AKR1C2, AKR7A3, AKT1S1, AKT2, ALDH1A1, ALDH1L1, ALDH3B2, ALDH6A1, ALG8, ALOX15, ALPL, AMY1B, ANAPC1, ANGPTL5, ANKRD44, ANKRD9, ANO2, ANO3, ANXA1, ANXA3, AOC1, AOC3, AP1G1, AP1M1, APH1B, APOBEC3D, APOC1, APOH, APOL2, APOM, APOO, APTX, AQP7, ARAP3, ARGLU1, ARHGAP22, ARHGAP27, ARHGAP28, ARHGAP45, ARHGAP9, ARHGEF15, ARHGEF4, ARMC9, ARSF, ASAP1, ASB8, ASGR2, ASXL2, ATMIN, ATP13A3, ATP13A4, ATP6AP1, ATP6V0A2, ATP6V1H, AVIL, B3GALT5, BABAM1, BAIAP2, BBS5, BCAS3, BCL10, BCL2A1, BCL2L14, BCL7A, BCL7C, BCO2, BDH1, BEGAIN, BEST1, BICDL2, BICRA, BKGD, BLK, BLOC1S2, BMERB1, BPI, BPNT1, BPTF, BRDT, BRF1, BRSK1, BSG, BST1, BTAF1, BTNL8, C10orf90, C11orf68, C12orf43, C12orf56, C12orf76, C19orf47, C19orf53, C1QTNF7, C1QTNF9B, C1orf141, C1orf162, C1orf185, C1orf198, C21orf58, C2orf81, C3orf18, C5AR1, C6orf62, C9orf50, C9orf57, CA1, CABP1, CACNA1D, CALML4, CALN1, CAMKK1, CAMKK2, CAPN1, CAPN3, CAPS, CASP4, CASP7, CASR, CAST, CBFA2T2, CBY1, CCBE1, CCDC112, CCDC117, CCDC124, CCDC126, CCDC14, CCDC148, CCDC178, CCDC187, CCDC190, CCDC200, CCDC30, CCDC54, CCDC62, CCDC78, CCDC8, CCDC81, CCDC82, CCDC85B, CCDC92, CCDC9B, CCL15, CCL26, CCM2, CCND3, CCNJL, CCNP, CCS, CD14, CD151, CD177, CD1D, CD200R1L, CD226, CD300LF, CD36, CD81, CD82, CD8A, CDC25B, CDH5, CDIN1, CDIPT, CDK10, CDK2AP1, CDT1, CEACAM19, CEACAM3, CEMP1, CENPI, CENPK, CENPM, CENPP, CENPS, CEP295NL, CEP57, CEP97, CERS2, CES3, CES5A, CFAP100, CFAP68, CFAP92, CFP, CHI3L2, CHIA, CHMP4A, CHMP7, CHODL, CHORDC1, CHRM3, CHRM5, CHST11, CIBAR1, CIDEC, CITED1, CLCN3, CLDN14, CLEC12A, CLEC3B, CLEC4D, CLEC9A, CLIC1, CLIP1, CLK3, CLMB, CLMN, CLNK, CLPS, CLTCL1, CMC2, CMTM6, CNEP1R1, CNGA1, CNKSR1, CNTN4, CNTNAP2, CNTNAP4, COA4, COG8, COL21A1, COLGALT2, COMMD5, COMMD6, COMMD7, COMT, COPS8, COPS9, COX7A1, COX7B2, CPD, CPEB1, CPED1, CPM, CPNE4, CPNE5, CPNE8, CPT2, CPXCR1, CRCP, CREB1, CRELD1, CREM, CRNKL1, CRYGS, CRYZL1, CSAD, CSNK1G1, CSRNP1, CT45A10, CT45A3, CT45A5, CTNNBL1, CTPS1, CTPS2, CTSD, CTSF, CTSS, CUL2, CX3CL1, CXCR2, CYB561A3, CYB5D2, CYB5R2, CYB5R3, CYP19A1, CYP2C18, CYP51A1, CYSRT1, CYTH2, DAG1, DBNDD1, DBP, DCC, DCHS2, DCN, DCTN5, DCTPP1, DDB2, DDHD2, DDI1, DDR1, DDT, DDX1, DDX41, DDX54, DDX55, DENND2B, DET1, DEUP1, DGKH, DHFR2, DHRS11, DHRS2, DHRS4L2, DHRS7B, DHRS9, DHX16, DIABLO, DICER1, DIO2, DIS3L2, DLG1, DLK2, DNAAF4, DNAH14, DNAH8, DNAJB12, DNAJB13, DNASE1L1, DNPEP, DOC2A, DOP1B, DPEP2, DPP3, DRD2, DRD3, DTNB, DUSP14, DYNAP, DYRK4, E2F5, EBLN2, ECM2, ECRG4, EED, EEF1D, EFR3A, EGFLAM, EHMT1, EIF1AD, EIF3C, EIF3F, EIF4E1B, EIF4E2, ELAVL1, ELFN1, ELMO1, ELOF1, ELP3, EMC3, EML2, ENG, ENTPD1, EOGT, EOLA1, EPM2A, EPN1, EPOP, EPPIN, ERBB3, ERBB4, ERCC1, ERCC2, ERCC5, ERI1, ERICH3, ERP27, ERP29, ERVFRD-1, ERVW-1, ESRRB, ETFB, EVA1A, EVL, EXO1, EXOSC4, FAAP100, FAH, FAIM2, FAM107B, FAM110A, FAM111B, FAM131A, FAM156B, FAM177A1, FAM177B, FAM181A, FAM193A, FAM193B, FAM222A, FBLN2, FBXL12, FBXL13, FBXW10B, FBXW7, FCER2, FCHO1, FCHSD1, FCRLB, FDFT1, FER1L6, FETUB, FEZ2, FGF12, FGFBP1, FGL1, FHIP1A, FHL1, FIGNL1, FIGNL2, FKBP11, FKBP3, FLVCR2, FOCAD, FPR1, FPR2, FPR3, FRMD3, FRMD4A, FRMD6, FRRS1, FSD1L, FUT3, FXN, FXR1, FXYD3, FXYD6, G2E3, GABRG2, GALK1, GALNT11, GALNT8, GAREM2, GARIN1B, GASK1B, GBP5, GCNT2, GCNT3, GCNT4, GDA, GDNF, GDPD5, GGA1, GHDC, GIGYF2, GIMAP4, GIPR, GJA5, GJB6, GJB7, GLDC, GLDN, GLT8D2, GLYAT, GLYATL1, GMEB2, GMFG, GNA12, GOLGA8A, GP2, GPALPP1, GPAT2, GPI, GPN2, GPR107, GPR137, GPR35, GPR55, GPRIN3, GPSM2, GRAMD1C, GRAP, GRB10, GREB1, GRID2, GRM4, GSDMB, GSDMD, GSN, GSTCD, GSTM3, GSTO1, GTF2H1, GTPBP10, GYG2, H4C9, H6PD, HADHB, HARS1, HAVCR1, HBG2, HBS1L, HDHD3, HECTD2, HELLS, HEPH, HERC4, HERPUD2, HHAT, HIPK1, HK1, HK3, HMGB4, HMGXB3, HMOX2, HNRNPA1L2, HNRNPUL1, HOOK2, HP1BP3, HPD, HPS5, HRH1, HS3ST3A1, HSD11B1L, HSD17B1, HSD17B2, HSPA2, HSPBP1, HTR3E, HVCN1, HYAL1, HYLS1, IAH1, IDO1, IFFO1, IFITM2, IFITM3, IFNE, IFT38, IFT46, IFT80, IGFL2, IGSF1, IGSF5, IL12RB1, IL13RA2, IL15, IL1R2, IL1RAP, IL1RN, IL21R, IL23R, IL31RA, IL4R, INPP4B, INTS6, IPO11, IPO8, IQCF3, IQSEC3, IRAK1BP1, IST1, ITGAV, ITGB1BP1, ITIH1, ITIH5, ITPRID1, JHY, KALRN, KANK4, KANSL1L, KAT6A, KAT8, KATNBL1, KCNE1, KCNIP4, KCNJ14, KCNK1, KCNMB2, KCNN2, KCTD1, KCTD10, KCTD6, KDM4C, KDM5B, KEAP1, KEL, KIF23, KIF25, KIF2A, KIFC3, KLC2, KLHL22, KLHL3, KLK11, KLK15, KLK2, KLRD1, KMT5C, KNOP1, KNTC1, KRT15, KRT4, KRTAP26-1, KTN1, KXD1, LARGE2, LCP2, LDAF1, LEMD1, LEMD2, LENG8, LFNG, LGALS12, LGALS9, LHFPL2, LILRA2, LILRB1, LILRB4, LIMCH1, LIMS2, LINGO3, LIPK, LIPM, LITAF, LLGL2, LMO3, LPAR1, LPAR6, LPP, LRFN3, LRRC10, LRRC27, LRRC34, LRRC37A2, LRRC37A3, LRRC3B, LRTOMT, LSM12, LSP1, LST1, LTA4H, LTB4R, LTB4R2, LUC7L2, LY6K, LYG1, LYPD6B, MACF1, MACROD2, MAFF, MAGED2, MAGIX, MAL2, MANBAL, MANSC1, MAP10, MAP1LC3A, MAP3K7CL, MAP3K9, MAPK10, MAPKAP1, MARCHF9, MATK, MB, MBD3, MBLAC1, MBOAT7, MBP, MCCC1, MCFD2, MCRIP1, MDFIC, MDGA2, MED24, METTL23, MFSD12, MGST1, MIA, MICAL2, MID1, MIEF1, MIPOL1, MKKS, MLXIP, MMP17, MMP2, MOK, MORN5, MOSMO, MOV10L1, MPP2, MPP3, MPP7, MRAS, MRFAP1, MROH1, MROH2A, MRPL10, MRPL16, MRPL27, MRPL38, MRPL48, MRPL51, MRPS22, MSANTD3, MSH5, MSLN, MSR1, MTCL1, MTFP1, MTFR1L, MTLN, MTOR, MTRFR, MUC15, MVB12A, MX1, MXD1, MXRA7, MYADML2, MYH7B, MYO1A, MYOM3, MYZAP, NACA, NADSYN1, NAIP, NAT1, NBL1, NBPF15, NCF2, NCOA6, NDRG2, NDUFA6, NDUFB2, NDUFV1, NEGR1, NEIL1, NEK10, NEK11, NEK3, NEK6, NELFA, NEU4, NFATC2IP, NFE2L2, NFIB, NFKBID, NFRKB, NGEF, NIPA1, NIPSNAP1, NKRF, NLRC5, NLRP3, NLRP4, NLRP5, NLRP7, NOP2, NOS1AP, NOS3, NOSIP, NOSTRIN, NOX4, NPIPA1, NPIPA5, NPIPA7, NPIPA8, NPIPB11, NPIPB12, NPIPB13, NPIPB2, NPIPB3, NPIPB4, NPIPB5, NPIPB6, NPIPB8, NPIPB9, NPL, NPTN, NQO2, NRF1, NRTN, NRXN3, NSD2, NSFL1C, NSG1, NSUN4, NUDCD1, NUDT1, NUDT22, NUMB, NUP107, NUP214, OLAH, OLFM2, OPALIN, OPRM1, OR2C3, OR2H1, OR7D2, OSBP2, OSBPL9, OTOA, P2RX4, P2RY6, P4HA2, PAAF1, PABPC1L, PAK4, PAM16, PAPPA2, PAQR4, PARP12, PCBD1, PCBP3, PCBP4, PCDH11X, PCDH11Y, PCED1B, PCGF1, PCYOX1, PCYOX1L, PDE11A, PDE8B, PDGFRL, PDIA6, PDK1, PDLIM2, PDPR, PDXP, PDZK1, PEDS1, PEG3, PEMT, PEX11G, PEX2, PFKP, PGA3, PGA4, PGA5, PGBD5, PGPEP1L, PGRMC2, PHACTR3, PHAX, PHETA1, PHGDH, PHLPP2, PHYHD1, PIAS2, PID1, PIEZO1, PIK3AP1, PILRA, PILRB, PIM2, PINLYP, PIP4K2A, PIPOX, PJA2, PKIB, PKIG, PLA2G10, PLA2G2A, PLA2G4B, PLA2G6, PLAGL1, PLAUR, PLCXD1, PLCZ1, PLEKHA1, PLEKHA4, PLEKHB2, PLEKHG6, PLEKHS1, PLSCR4, PNCK, PNKP, PNPLA8, POGLUT3, POGZ, POLB, POLL, POLR2C, POU5F1, PPDPFL, PPFIA2, PPIAL4G, PPIL3, PPIL4, PPL, PPP1R12A, PPP1R16A, PPP1R17, PPP1R3F, PPP6R1, PRC1, PRDM10, PRDM9, PRDX1, PRELID3A, PREPL, PRKAB1, PRKCE, PRKD3, PRMT1, PRMT2IP, PROCA1, PRODH2, PROS1, PRPSAP2, PRR19, PRR27, PRR7, PRSS53, PRXL2A, PSD, PSMA8, PSMD2, PSMG3, PSPN, PTGES3L, PTGR1, PTK2, PTPN2, PTPN5, PTPRM, PTS, PVALB, PXN, PXYLP1, PYDC1, QTGAL, QTMAN, R3HCC1, RAB27A, RAB3GAP1, RAB5C, RABGEF1, RACK1, RAD1, RAD21, RAE1, RAET1E, RAI14, RANGAP1, RASL11A, RASSF8, RBBP8, RBIS, RBM38, RCCD1, RCL1, RCVRN, RDH12, RDH16, RESP18, REXO2, RFLNA, RGPD5, RGS12, RGS3, RGS8, RHBDF2, RHBDL2, RHEX, RHOG, RHOH, RMDN2, RMND5B, RMP24, RMP64, RNF14, RNF183, RNF19A, RNF31, RNPS1, RPH3AL, RPL22, RPL23A, RPL36, RPL4, RRM1, RSPH6A, RUFY4, RXFP1, S100A3, S100P, S1PR3, SACK1A, SAMD3, SAR1A, SAR1B, SAYSD1, SCAF11, SCAND1, SCAPER, SCARB2, SCGB2B2, SCIN, SCMH1, SCNN1D, SDCBP, SDHAF3, SDHB, SEC14L2, SEC16A, SEC22A, SEC23A, SECISBP2, SELENOM, SELENOP, SELPLG, SEMA4D, SEMA6A, SENP7, SENP8, SERGEF, SERINC2, SERPINA4, SERPINA5, SERPINA9, SERPINB13, SERPINB6, SERPINB8, SERPINE2, SERTAD3, SF3A3, SF3B1, SFTPA2, SH2B1, SH2D3C, SH3BP5, SH3TC2, SHCBP1, SHMT2, SHOC1, SIGLECL1, SIMC1, SIN3B, SIRT2, SLAMF7, SLC10A2, SLC12A6, SLC14A2, SLC15A2, SLC16A5, SLC16A9, SLC19A3, SLC22A1, SLC23A2, SLC25A27, SLC25A29, SLC25A45, SLC25A46, SLC26A8, SLC27A2, SLC2A1, SLC2A14, SLC2A5, SLC30A5, SLC35G6, SLC35H1, SLC3A1, SLC3A2, SLC43A3, SLC44A2, SLC46A1, SLC48A1, SLC4A1, SLC52A1, SLC5A1, SLC61A1, SLC6A2, SLC6A7, SLC8B1, SLC9A1, SLCO1A2, SLFN12, SLFN13, SLN, SMAD3, SMAGP, SMARCD1, SMCO4, SMG8, SMIM35, SMPDL3A, SMYD3, SNAP23, SNF8, SNORC, SNRNP25, SNRNP35, SNX10, SNX14, SOCS6, SORD, SORL1, SPACA3, SPAM1, SPATA21, SPATA31G1, SPATA4, SPATA7, SPDYE4, SPECC1, SPIRE1, SPOCD1, SPRY3, SQOR, SRC, SRP54, SRP72, SSB, SSR4, SSUH2, ST3GAL5, ST6GAL1, ST6GALNAC6, STAMBPL1, STAR, STAT5A, STAT6, STEAP1B, STIL, STK24, STK25, STK38L, STOML3, STON1-GTF2A1L, STON2, STRIP1, SULT2B1, SUOX, SUPT3H, SUSD3, SYCE3, SYNE3, SYNJ2, SYS1, SYT3, TACC2, TACSTD2, TAF6, TAF7L, TAF9, TAFA5, TAOK2, TAOK3, TASOR, TBC1D10A, TBC1D2, TBC1D22A, TBCD, TBCEL, TCAP, TCEAL3, TCEAL6, TCEANC, TCEANC2, TCL1A, TCP1, TENM3, TESPA1, TET2, TEX2, TEX30, TEX38, TFDP2, TFEB, TFPI, TGFBR1, TGM5, THAP2, THOP1, THUMPD1, THUMPD3, TIAM2, TIFA, TIMM50, TIMP2, TJAP1, TK2, TLE2, TLE5, TLK1, TLK2, TLR2, TM4SF18, TMBIM6, TMEM101, TMEM125, TMEM130, TMEM132D, TMEM138, TMEM139, TMEM144, TMEM156, TMEM176B, TMEM179, TMEM191B, TMEM191C, TMEM255A, TMEM38B, TMEM45B, TMEM52B, TMEM59, TMEM91, TMEM92, TMEM98, TMPRSS11A, TMPRSS7, TMT1A, TMUB2, TNFAIP8, TNFSF11, TNFSF14, TNFSF15, TNS1, TOE1, TOM1, TOP6BL, TOR3A, TP53, TP53I11, TPCN1, TPD52L1, TPM4, TRAF2, TRAF3, TRAF3IP2, TRAP1, TRAPPC12, TRIB3, TRIM5, TRIM66, TRIQK, TRMT1, TRMT44, TRMU, TRO, TROAP, TRPV3, TSGA10, TSGA10IP, TSGA13, TSKU, TSSK2, TTC3, TTC39A, TTC39B, TTC39C, TTC6, TTLL3, TUBA4A, TUBGCP2, TXNDC15, TXNDC2, TXNL4A, TXNL4B, TXNRD1, TXNRD2, TZMP1, UBAP1, UBE2D2, UBE2L3, UBE3A, UBOX5, UBR4, UBXN11, UBXN8, UCP3, UGT2B7, UGT3A1, UHMK1, UHRF1, UNC13C, UNC93A, UQCRHL, URGCP, USP15, USP18, USP3, USP30, USP31, USP33, UVRAG, VAMP3, VAV1, VEPH1, VILL, VIPR1, VMP1, VN1R1, VOPP1, VPS54, VRK2, VRK3, VTCN1, VWCE, WARS1, WASHC1, WDPCP, WDR13, WDR53, WDR72, WDR74, WDR83OS, WFDC11, WFDC2, WNT16, WNT2B, WTAP, WWP2, XPOT, XRCC1, XRCC5, YJU2, ZBED6, ZBTB10, ZBTB20, ZBTB43, ZBTB7B, ZC3H7A, ZCCHC3, ZCCHC8, ZDBF2, ZDHHC18, ZDHHC7, ZFP64, ZFPM2, ZFR2, ZGLP1, ZHX1, ZMAT1, ZMIZ1, ZMYM1, ZMYND10, ZNF10, ZNF114, ZNF117, ZNF140, ZNF160, ZNF177, ZNF211, ZNF225, ZNF23, ZNF24, ZNF266, ZNF280D, ZNF283, ZNF317, ZNF322, ZNF334, ZNF362, ZNF383, ZNF385B, ZNF410, ZNF415, ZNF429, ZNF433, ZNF438, ZNF439, ZNF440, ZNF45, ZNF548, ZNF559, ZNF567, ZNF57, ZNF585B, ZNF610, ZNF630, ZNF639, ZNF667, ZNF678, ZNF688, ZNF700, ZNF707, ZNF747, ZNF761, ZNF766, ZNF80, ZNF839, ZNF85, ZNF875, ZNHIT3, ZP2, ZSCAN31, ZSCAN4
